Paper: PMC8222514
Source: Rummagene, which extracts columns of genes from supplementary tables. Genes are given as human symbols even where the study used another organism, and not in the table's order.

Column: Data_Sheet_1.docx-0-Level_of_SCI
Caption: underwent the imaging protocol for this study. Details for each subject are summarized in **Supplementary Table 1**  Click here for additional data file
Genes (8): C4A C5 CD4 CD1A CD6 C7 SLC25A5 C6
